Gene lists read by software from the paper's tables and supplementary files (Rummagene). Names were converted to human gene symbols, whatever the organism studied; row order is not kept.

Genes (6): ADM, DIO2, LIPH, MAB21L3, RNPEP, VAMP8
Column: 1749-7221-3-2.nxml--Record
Caption: first on the right and second on the left side (see table 1, 2, **3**)  Sensory, motor nerve conduction studies and late responses (Left)D2D5D1AnkleThenarADMAPBAHEDBSoleus

Paper: PMC2248584
